Paper: PMC10011543 (part 3 of 3)
Gene lists read by software from the paper's tables and supplementary files (Rummagene). Names were converted to human gene symbols, whatever the organism studied; row order is not kept.

Column: 41419_2023_5707_MOESM4_ESM.xlsx-1434_proliferation_genes-ZNF766
Caption: were shared by one or both CIC derivatives and parental cells (Fig. 7A, Supporting **Table**)  supportting table
Genes (1225): A1BG, ABCA12, ABCB1, ABCD2, ABCF1, ABI3BP, ABLIM1, ACADVL, ACOT4, ACP1, ACSF2, ACSS2, ACTA1, ACTN1, ACTN3, ACVRL1, ADAM12, ADAM19, ADAM21, ADAM33, ADAMTS10, ADAMTS15, ADAMTS17, ADAMTSL4, ADAP1, ADAR, ADCK5, ADCY3, ADCY6, ADIPOR2, ADK, AFAP1, AFG2B, AGPAT3, AGRN, AHCTF1, AHNAK2, AHRR, AIFM3, AIRE, AKAP8L, AKT1S1, AKT2, ALDH16A1, ALDH1A3, ALDH1L1, ALDH5A1, ALDH7A1, ALKBH3, ALPL, ALS2CL, ALX4, ANGEL2, ANK1, ANKLE1, ANKRD11, ANKRD17, ANKRD33B, ANKRD53, ANKS1B, ANO1, ANO10, ANO3, ANTXRL, ANXA10, ANXA11, ANXA2, ANXA6, AP2M1, APH1B, APLNR, APOE, APOOL, APTX, ARAP1, ARC, ARFGAP3, ARHGAP6, ARHGAP8, ARHGEF1, ARHGEF16, ARHGEF28, ARL5A, ARL6IP4, ARSA, ASB16, ASIC4, ASTN2, ATAD3A, ATG13, ATG2A, ATG2B, ATP13A1, ATP1A2, ATP1A3, ATP2A3, ATP7A, ATXN2L, AURKC, AUTS2, AVPR2, AXL, BAIAP2L2, BAZ2A, BBOX1, BCAR1, BCAR3, BCL2L11, BCR, BDKRB2, BEST3, BIN1, BMP15, BMP8A, BNIP2, BORA, BRAF, BRAT1, BRCC3, BTNL9, BUB1, C11orf24, C11orf96, C12orf57, C14orf39, C1QBP, C1orf167, CABLES1, CACNA1C, CACNA1D, CACNA1H, CACNA2D2, CAD, CALCR, CAMK2B, CAMTA1, CAND2, CAPG, CAPN10, CAPN15, CAPZB, CARD10, CARD14, CAT, CATSPERG, CCBE1, CCDC144A, CCDC149, CCDC154, CCDC167, CCL25, CCM2, CCND1, CCNE1, CCNI2, CD151, CD320, CD4, CD44, CD47, CD48, CD52, CD7, CD81, CD8A, CDC20B, CDH15, CDH4, CDHR5, CDK11A, CDK11B, CDK18, CECR2, CELSR1, CEP104, CEP170B, CEP192, CEP250, CERKL, CGB5, CGB7, CHCHD3, CHID1, CHP1, CHRD, CHRDL2, CHRFAM7A, CHRNA3, CHRNA4, CHRNA9, CHRNB2, CIITA, CKAP5, CLASRP, CLEC16A, CLEC18C, CNOT10, CNRIP1, CNTN2, COBL, COG1, COG7, COL11A1, COL11A2, COL16A1, COL27A1, COL4A1, COL4A2, COL5A1, COL5A3, COL6A1, COMMD3, COX4I1, COX7A2, CPN2, CPSF6, CPZ, CRB2, CREB3L1, CREB3L2, CREG1, CRELD2, CRIM1, CROCC, CSF3, CSMD2, CSNK1E, CTBP2, CTDSP1, CTPS2, CTSE, CTSH, CUX1, CUX2, CXCR5, CYP11A1, CYP1B1, CYP46A1, CYP4F3, CYP4V2, CYTIP, DAGLB, DAPK2, DAXX, DBH, DBI, DCHS1, DCHS2, DCP1B, DDHD1, DDX1, DDX11, DDX27, DECR2, DEF6, DENND1A, DENND2A, DENND2D, DENND4C, DEPTOR, DES, DGKQ, DHDH, DHX34, DIP2B, DIS3, DLG5, DLGAP4, DMBX1, DMKN, DMXL1, DNAH5, DNAJC13, DNHD1, DNM1L, DNM3, DOK3, DPF1, DPP6, DPP7, DPYD, DRC4, DSC3, DSP, DTNB, DTNBP1, DTYMK, DUOX1, DUSP8, DVL1, DYNC1LI1, DYNC2LI1, DYSF, E2F2, EARS2, EBI3, ECE1, ECHDC3, EDAR, EEF1A2, EFEMP2, EFNB2, EGLN3, EHBP1L1, EIF3M, EIF4EBP3, EIF4G2, ELF3, ELL2, ELP4, EMC8, EN2, ENDOV, ENG, ENKUR, EP300, EPDR1, EPHA1, EPHA10, EPHB2, EPHB4, EPN3, EPO, EPPK1, EPS8L2, EPSTI1, ERN1, ESAM, ESPN, ESRP1, ETNK1, EVC, EVC2, EXOC3L2, EYS, F10, F13A1, F2RL3, F7, FADS3, FAM114A1, FAM120C, FAM135B, FAM149A, FAM20A, FAM53A, FANCA, FANK1, FARP1, FARSA, FARSB, FBLIM1, FBN2, FBN3, FBRSL1, FBXL6, FBXO17, FBXW10, FCGBP, FDXR, FES, FGFBP2, FLG, FLT1, FLT3LG, FLT4, FMNL1, FN1, FOXA2, FOXD4, FOXN1, FOXP1, FOXRED2, FPGS, FREM2, FRG1, FRK, FRYL, FSCN1, FTCD, FTSJ3, FUS, FUZ, FXYD3, FZD8, G3BP1, GAA, GABBR2, GAK, GALNT14, GALNT15, GALNT18, GALNT2, GALNTL6, GALT, GATA1, GATA4, GATA5, GCAT, GDF7, GDPD5, GEN1, GFPT1, GFRA1, GGT1, GHRHR, GLB1L, GLG1, GLIS3, GLYR1, GNA15, GNG7, GNS, GOLIM4, GOT2, GP6, GPBP1, GPC1, GPER1, GPHRB, GPLD1, GPX3, GRAMD1A, GRHL1, GRIN2C, GRIN2D, GRK5, GRM4, GRWD1, GSDMD, GTF2A1, GTPBP3, GUCD1, GUCY2D, GYS1, HAPLN3, HAUS6, HDAC10, HEATR6, HELZ, HELZ2, HERC2, HIF3A, HINT1, HIP1R, HLA-A, HLA-C, HLA-DQB1, HLA-DRB1, HLA-DRB5, HLA-G, HLX, HMCN2, HNF1B, HNRNPA1L2, HOXB6, HOXB8, HPS5, HRC, HSP90AA1, HSPBP1, HSPG2, HTATIP2, HYDIN, ICOSLG, IFITM2, IGF2, IKBKB, IKZF4, IL17RA, IL6R, ILF3, INPP1, INPP5D, INPPL1, INSIG2, INSL3, INSRR, INTS1, INTS9, IPMK, IPO7, IPO8, IQGAP2, IQSEC3, IREB2, IRF5, IRF7, IRF8, IRGQ, IRS1, IRS2, IRX3, ISOC1, ITGA11, ITGAX, ITIH5, ITSN1, ITSN2, IVD, JAG2, JMJD4, JPH2, KALRN, KANK3, KCNH3, KCNJ12, KCNQ2, KCNT1, KCTD10, KDM3B, KDM4B, KDM4C, KDM5B, KHSRP, KIAA0040, KIF16B, KIF21B, KIF26B, KIF5C, KIF7, KIFC2, KIFC3, KIRREL2, KIRREL3, KISS1R, KLF7, KLK1, KLK10, KLRC1, KMT2D, KRABD4, KRTAP4-1, KRTCAP3, KSR1, LAMA5, LAMB3, LAMP3, LASP1, LAT2, LBR, LCMT1, LDB3, LDHAL6B, LDLRAD2, LDLRAP1, LENG8, LENG9, LGALS3, LGI4, LGR4, LIG1, LILRB1, LILRB3, LILRB5, LIN7C, LITAF, LMNA, LMO2, LMO4, LMX1B, LRP4, LRP5, LRR1, LRRC27, LRRC31, LRRFIP2, LRWD1, LSR, LSS, LUC7L2, LYRM4, LZTS2, MACF1, MADD, MAG, MAGEC3, MAGI2, MAMSTR, MAN2A1, MAN2A2, MAN2B1, MAP2K3, MAP3K4, MAP3K6, MAP7, MAPK13, MAPK15, MAPT, MAT1A, MAU2, MBOAT4, MBP, MBTPS1, MCF2L, MCOLN2, MCPH1, MCRS1, MDH2, MED12L, MED14, MED15, MED6, MEF2D, MEGF6, MEGF8, MEIS2, MEIS3, MFSD12, MGAT5B, MGMT, MIA, MICAL1, MICAL2, MICALL2, MIF4GD, MIMS2, MIPEP, MKNK2, MLXIP, MMD2, MME, MMRN1, MN1, MOB1A, MPHOSPH10, MRGPRX3, MRM1, MROH1, MROH6, MROH7, MROH8, MRPL23, MRPL42, MSH3, MST1, MTCH1, MTCL2, MTFMT, MTHFR, MTHFSD, MTRF1L, MTSS1, MUC12, MUC16, MUC17, MUC19, MUC2, MUC20, MUC3A, MUC4, MUC5B, MUC6, MVB12B, MVK, MYH10, MYH11, MYH13, MYH14, MYH3, MYH9, MYLK4, MYO15B, MYO18B, MYO1C, MYO1H, MYO7A, MYOM2, MYOM3, MZF1, NAB1, NADSYN1, NAE1, NAP1L1, NAP1L4, NBEAL2, NBPF1, NBPF10, NCBP1, NCF1, NCLN, NCOR2, NDRG1, NDST1, NDUFB4, NDUFB7, NEFH, NEU4, NFAM1, NFASC, NHSL3, NIPAL3, NKD1, NLRP7, NME9, NOTCH3, NOTCH4, NOVA2, NPHP4, NPIPA1, NPRL3, NR1I3, NRIP2, NRL, NRTN, NRXN1, NTN1, NTNG2, NUDT22, NUP98, OAS2, OAS3, OBSCN, OBSL1, OFD1, OGDHL, OIT3, OLFML1, OLFML2B, OPHN1, OPLAH, ORAI2, OSBPL2, OSBPL5, OSCAR, OTOF, OTUB1, OTX1, P2RY1, P2RY8, PADI1, PADI2, PAK6, PALD1, PAPPA2, PARP12, PARP4, PAX8, PCCA, PCDH17, PCDHA5, PCDHB14, PCDHGA2, PCK1, PCLO, PCNT, PCSK5, PCSK9, PCYT1A, PDE3A, PDE4DIP, PDE5A, PDGFA, PDGFC, PDIA6, PDLIM5, PENK, PFKL, PGR, PHACTR3, PHF2, PHF21B, PHLPP2, PHRF1, PIEZO1, PIGA, PIK3C3, PIM1, PIP5K1C, PISD, PITPNM3, PITRM1, PKD1L2, PKN3, PKP1, PKP3, PLA2G2A, PLA2G4C, PLAC1, PLCB2, PLCB3, PLCD1, PLCH2, PLEC, PLEKHA6, PLEKHA7, PLEKHM1, PLIN4, PLK2, PLOD1, PLXNA2, PMPCA, PMPCB, PNPLA2, POLD2, POLE, POLI, POLR1D, POLR2A, POLR2B, POLR2J3, POLR2L, POLRMT, POM121C, POR, POU3F2, PPFIA2, PPFIA3, PPFIBP1, PPFIBP2, PPIL4, PPP2R2C, PPP2R3B, PPP2R5D, PPP4R2, PRDM11, PRDM14, PRDM15, PRKCH, PRKRIP1, PRMT1, PRMT2IP, PRMT3, PRODH, PRPF19, PRRG2, PRSS3, PSCA, PSMB4, PSMD13, PSMD3, PSORS1C1, PSPC1, PSPH, PTBP1, PTCH1, PTEN, PTGDS, PTGIR, PTK2B, PTK6, PTOV1, PTPN4, PTPRF, PTPRH, PTPRJ, PTPRS, PTPRT, PWP2, PYROXD1, PYROXD2, PYY, QPCTL, QRICH2, RAB11FIP1, RAB11FIP3, RAB11FIP4, RAB17, RAB21, RAB36, RABGEF1, RABL6, RAD17, RAD51AP1, RAD52, RADIL, RAE1, RAF1, RAI1, RAP1A, RAPGEF3, RAPGEF5, RAPSN, RARA, RASA3, RASAL3, RASGRF1, RAVER1, RBFOX3, RBM19, RBM42, RBM6, RBPMS2, RC3H2, RCN1, RCOR1, RDH13, RDX, REC8, RECQL4, RECQL5, REEP5, REG3A, RELT, RFC1, RFX1, RGPD4, RGS19, RGS3, RHBDF1, RHBDF2, RHOT2, RHPN1, RIT1, RNF126, RNFT2, RNPEP, ROCK2, RORC, RP1L1, RPAP2, RPL4, RPL8, RPN1, RPS11, RPS12, RPS25, RPS28, RPS6KA5, RPS9, RPSA, RRM2B, RTKN2, RYR1, SAC3D1, SAMD12, SARS2, SART3, SCAF1, SCAMP5, SCD5, SCIN, SCN2A, SCNN1D, SCRIB, SCUBE2, SDC1, SDHA, SDHAF1, SDK1, SDK2, SDSL, SEC14L4, SEC22B, SEC61G, SEC63, SEMA6A, SEMA7A, SERPINE1, SERPING1, SERTAD3, SFTPD, SFXN1, SGK2, SGSH, SH2B2, SH2D5, SH3BP4, SH3PXD2A, SHANK1, SHISA8, SHROOM2, SIGIRR, SIPA1L3, SIRT3, SIRT6, SLC12A7, SLC12A8, SLC16A2, SLC1A3, SLC1A7, SLC22A16, SLC22A23, SLC25A25, SLC25A5, SLC26A11, SLC30A3, SLC36A4, SLC37A1, SLC38A10, SLC38A4, SLC39A14, SLC39A4, SLC44A4, SLC45A3, SLC45A4, SLC4A3, SLC4A8, SLC50A1, SLC8A2, SLC9A3, SLC9A8, SLCO2A1, SLCO4A1, SLK, SMARCD2, SMG7, SMKR1, SMPD1, SMPD4, SMPDL3B, SNAPC4, SNED1, SNRPC, SOHLH1, SORD, SOS2, SOX7, SPANXD, SPATA2, SPATA21, SPATA2L, SPATA6, SPATC1, SPECC1, SPIB, SPON2, SPPL2B, SPSB3, SPTB, SRA1, SRCIN1, SRD5A2, SREBF2, SRGAP3, SRPK1, SRSF10, SRSF7, SSBP4, SSTR2, SSUH2, ST3GAL1, STAB2, STAC2, STAT6, STIM1, STK11IP, STK17A, STOML1, STRA6, STX8, STXBP3, SULT1A1, SVIL, SWAP70, SWT1, SYK, SYN2, SYNM, SYPL1, TAB1, TAP1, TARBP1, TASP1, TBC1D1, TBC1D14, TBC1D2, TBC1D5, TBCD, TBX15, TCF15, TCF19, TCOF1, TEX14, TEX35, TFG, TG, TGM2, TGS1, THBS3, THBS4, THEM6, THUMPD1, TIMELESS, TIMM44, TIMP2, TINF2, TJP2, TK1, TLE3, TLE6, TLK1, TLN2, TM9SF4, TMC8, TMEM120B, TMEM164, TMEM176A, TMEM184A, TMEM220, TMEM41B, TMEM44, TMEM74, TMEM86A, TMOD3, TMPRSS13, TMTC4, TNFRSF13B, TNK2, TNNC2, TNRC18, TNRC6A, TNS1, TNXB, TOM1L1, TOP1MT, TOR4A, TPM1, TPMT, TPO, TPP1, TPSG1, TPTE2, TRAF2, TRAM1L1, TRAPPC10, TRAPPC12, TRAPPC8, TRAPPC9, TRIM17, TRIM54, TRIM7, TRMU, TRPC1, TRPM2, TRPM4, TRPV6, TSC2, TSEN54, TSHR, TSKU, TSLIG1, TSPAN4, TSPEAR, TTBK1, TTC17, TTC22, TTC39C, TTLL3, TTN, TTYH1, TTYH2, TUB, TUBB8, TULP2, TULP4, TYMP, U2AF2, UBN1, UCHL3, ULBP2, ULK1, ULK3, UNC13A, UNC13D, UNC5B, UNC93A, UQCRFS1, URGCP-MRPS24, USH2A, USP11, USP42, USP43, USP47, VARS2, VAV1, VAV2, VCX3A, VENTX, VIPAS39, VPS13A, VPS13B, VPS35, VRK3, VSX1, VWF, WBP11, WDHD1, WDR1, WDR46, WDR86, WIPI2, WNK2, WNT5B, WT1, WTIP, XKR8, XYLT2, YIF1B, YTHDF1, YWHAE, ZBTB16, ZBTB17, ZBTB40, ZBTB48, ZC3H13, ZC3H3, ZC3H7B, ZDHHC11B, ZDHHC21, ZDHHC7, ZFP36L2, ZFR2, ZMIZ1, ZMYM4, ZNF100, ZNF138, ZNF23, ZNF268, ZNF277, ZNF280C, ZNF335, ZNF383, ZNF425, ZNF467, ZNF512B, ZNF516, ZNF568, ZNF598, ZNF626, ZNF628, ZNF687, ZNF717, ZNF746, ZNF775

Column: 41419_2023_5707_MOESM6_ESM.docx-0-Gene_name
Caption: 6A. Analysis of differentially expressed (DE) genes by the cutoff of fold changes ≥ **2**  Table S2
Genes (101): ADRM1, AKR1B10, ANKRD1, ANKRD42, ARHGEF3, ARRB2, ATXN2L, BAIAP2L2, BICDL1, BRD8, C2orf72, CCT3, CCT8, CDK14, CDK2, CFTR, CHGB, CKAP2, CSRP1, CTBP1, CTNNA1, CXXC5, DAPK1, DEK, DNAJC10, DNAJC16, DVL3, EIF1, EIF4B, ELOVL5, ELP3, EMC1, ETV4, EZH2, FGL1, FN1, GIGYF2, GNPAT, GRAMD1A, GTF2IRD1, GTF3C3, HAPSTR1, HARS2, HMGA1, HMGN1, HUWE1, IFI6, INO80, KDM1A, KIF20B, LRRFIP2, LSS, MAN2B1, MAP1LC3B, MEN1, MIER3, NDRG3, NR4A1, NRF1, PCNA, PDIA5, PEX5, PFKFB3, PFN1, PLEKHB2, POGZ, PRNP, PRRG1, PSMA4, PSME3, RASAL2, RNF123, RNF185, RPS3, RREB1, RTN4RL2, SAP130, SCAMP1, SEPTIN6, SETD5, SF1, SLC29A4, SLC2A3, SLC39A8, STAU1, SUN2, TBC1D8, TSN, TYK2, UBE2J2, UBE2O, VIM, WDR41, WRNIP1, XAGE1A, ZBED1, ZFP28, ZMYND11, ZNF180, ZNF205, ZSCAN25

Column: 41419_2023_5707_MOESM5_ESM.docx-0-Target
Caption: protocol was followed. DNAs extracted from the samples were using the DNA Extraction Kit (PM020**1**)  Table S1
Genes (10): AKR1B10, CDK2, CFTR, CKAP2, CTBP1, DNAJC10, GAPDH, HMGA1, HUWE1, RASAL2
